Gene lists read by software from the paper's tables and supplementary files (Rummagene). Names were converted to human gene symbols, whatever the organism studied; row order is not kept.

Genes (6): C5, C7, C6, C2, C4A, C3
Column: cjc-39-11-1171.nxml--Monolith
Caption: 按照**表1**  接枝印迹整体柱骨架材料制备的配方C1C2C3C4C5C6C7C8

Paper: PMC9404140
